Paper: PMC3674993
Source: Rummagene, which extracts columns of genes from supplementary tables. Genes are given as human symbols even where the study used another organism, and not in the table's order.

Column: pgen.1003500.s007.xls-SuppTable2_AllSNPs_in_FollowUp-Gene
Caption: WCadjBMI, 33 for HIP, 38 for HIPadjBMI, 28 for WHR, and 39 for WHRadjBMI; **Table S2**  Association results of the 348 loci put forward to follow-up, showing the results from 46 discovery studies including 60,556 men and 73,133 women and 48 follow-up studies including 62,397 men and 74,651 women. These include 46 SNPs with genome-wide significant association in men or women in the joint analysis of discovery and follow-up studies.(XLS)  Click here for additional data file
Genes (330): ERG, MAFB, ZNF446, IRS1, PIK3R1, PLEKHM1, OTOF, ITPR2, LIPC, OPTN, ZBTB20, BBS7, FOCAD, MED26, CPNE5, GCNT1, PPARG, CASR, ZNF26, CCDC91, UBE2E3, PTCHD4, NAV2, HHEX, CD82, FAM131A, FHIT, FBXW11, PPP6R3, HSD17B3, MAP2, XRCC1, ABCC4, PRRX1, NKX3-1, PABPC4L, PLCL1, ZMIZ1, DNAH10, SQOR, SMC1B, MYO18B, GHR, LONRF1, EEA1, CSGALNACT1, APBA1, CYBRD1, CASP4, PRKD1, CHD7, CHLSN, SHPRH, MEGF9, PPP2R3A, PLXDC2, SLC2A1, PIK3C2G, SYT14, ARSG, SCYL1, MSC, GPR179, OR10G3, RAB11FIP2, ARPP21, RANBP3L, CCNL1, SH3PXD2B, PCDH9, TRIML1, FMO3, SOCS5, PPP1R26, MSRB3, PATJ, PCSK5, FOXP2, THSD7A, TP53, RPS27L, TBX5, NR3C1, LTBP1, TAF3, MMS22L, SOX5, ZNF608, CDH4, PRR27, OTOP2, PPRC1, FAM13A, SCG3, ADGRV1, TOX3, GFPT2, LRP1B, IQGAP2, PITRM1, HAO1, ASXL2, GRHL2, PSAT1, HOXC13, PDIA4, KLHL1, TEAD3, PAPPA, NHEJ1, MICAL2, C17orf67, NBL1, COX7B2, FRK, ETNK1, NPHP4, NFAT5, ADAMTS17, SGO1, NRXN1, DPYD, TACR1, ZHX2, TRIT1, PIK3C3, ZBTB10, RGS18, TMEM165, ZC3HAV1L, C12orf42, TEAD1, ERO1A, CHD1L, PRKCG, VEGFA, PRAME, FLNB, MRTFB, PLCG2, SVEP1, KLHL31, ZNF516, TLR4, HSD17B4, STK39, SSBP3, DROSHA, CTNNA2, ADAMTS9, PAG1, DMAC2, HIF1AN, VANGL2, CCDC6, ZEB2, ZNF503, APCDD1, TNRC6B, CNOT12, MAP3K1, DACT2, FAM227B, UQCRFS1, CTBP2, PEG10, MYC, VGLL4, SPON1, FBP1, DNAJC27, SGCZ, MYO16, TAFA2, JUN, C6orf58, CSRP1, SOX21, GRIN2A, GLDN, NLRP12, SLF2, VPS53, FKBP9, MS4A4A, MITF, GNS, ADIPOQ, REG3A, PDZRN4, SLC22A11, TMEM260, CBLN1, CACNG1, NUAK1, TRAK2, OCM, NCAM2, BTNL2, EXOC6B, SMARCA5, BNC2, AK5, ECT2, CITED2, COP1, RUNX1, RPS6KA2, HIVEP2, RSPO3, CELF2, PIP4P2, SPRY2, ANKFY1, CD300A, CYP4F22, TMC3, HEY2, KCND3, CUBN, NFIX, IGFL2, STARD6, PTPRC, ANAPC13, FGF2, CALML3, SIRPG, RAPSN, MCC, KATNAL1, PCDH15, SRFBP1, CAMKMT, PRR16, GRIK4, PCDH20, PPP1R10, MPHOSPH6, CDH10, TTLL4, MYO10, GARIN4, GALNT9, RIT2, SRC, ADARB2, OR51F1, DBF4B, COBLL1, SPATA18, CPNE4, LMF1, TRAF6, BCL2, LYPLAL1, CPNE2, DLG1, SPTLC3, DAAM1, PLXNA4, PRMT3, SVIP, TAMM41, SACS, EPB41L2, TRAF5, CIBAR2, ETV6, CNOT11, CADM2, FURIN, CXCL12, SLC2A13, NRIP1, OR1J1, RBPMS, LONRF2, ZNFX1, NRG1, ZNF703, GIT1, LAMA2, CA10, AGBL1, SOCS6, SNTB1, ZNF45, PPFIBP2, LRRC4C, EIPR1, ZP4, OLFM3, MAP2K7, FLRT2, SLC8A1, EYS, FSHB, BRINP3, APC, TMEM18, DTL, TAPT1, SPTBN1, CLXN, ZFP64, MED24, PLXND1, ARHGAP42, EDRF1, ZNF462, DEFA5, LRRIQ3, BTNL9, GSDMC, MAPT, GBE1, DPP10, ALLC, SHB, CELF4, MCHR2, RARB, ADAMTSL3, MEIOB, TNNI3K, GRK5, CCDC3, NPR3, STXBP6

Column: pgen.1003500.s011.xls-Sheet1-Unnamed_3
Caption: the ten additional SNPs at 30% FDR in our data (RSPO3, HOXC13, ITPR2-SSPN, see **Table S6**)  Further ten SNP show sex-difference at 30% FDR. Shown are the SNPs with sex-difference in the follow-up according to 30% FDR additional to those shown in Table 1 . These include the further three loci previously reported for sexually dimorph waist-hip ratio associations, HOXC13, ITPR2/SSPN, and RPO3/C6orf173 [31].(XLS)  Click here for additional data file
Genes (8): ZFP64, DNAH10, EPB41L2, CCNL1, DBF4B, HOXC13, FBP1, PRKD1

Column: pgen.1003500.s016.xls-Sheet1-Gene
Caption: 0.002 to 0.003 with the latter two genes being located in the PPARG locus (**Table S11**)  Gene expression in mice. Shown are expression levels in female and male mice, if expression was nominally significant in at least on sex, and the P-value testing for sex difference (P-diff<0.05) from the mouse experiments in three different center: (i) 21 male and 21 female mice with Illumina array for inguinal or gonadal fat (Houston, H), (ii) 139 male and 133 female mice with Illumina array for liver (Oxford, O), (iii) 7 male and 7 female mice with PCR analysis for brown fat, inguinal or gonadal fat, and liver (Regensburg, R). Examined genes are listed in Table S13.(XLS)  Click here for additional data file
Genes (12): FAM170A, LYPLAL1, MAP3K1, PRR16, ADAMTS9, GRB14, SLC30A10, VEGFA, PSMD6, MKRN2, PPARG, HSD17B4
